Paper: PMC10847124
Source: Rummagene, which extracts columns of genes from supplementary tables. Genes are given as human symbols even where the study used another organism, and not in the table's order.

Column: 41398_2024_2777_MOESM1_ESM.docx-6-Gene_Symbol; 41398_2024_2777_MOESM1_ESM.docx-6-Ensemble_Gene_ID
Genes (6): YBEY CYYR1 SPATC1L HPD LSS TBXAS1
